Gene lists read by software from the paper's tables and supplementary files (Rummagene). Names were converted to human gene symbols, whatever the organism studied; row order is not kept.

Genes (11): PTGER3 AOC3 SIRT1 FOS BCL6 NLRP3 IL6 PTGS2 C5AR1 SLC11A1 NFKBIZ
Column: mmc1.docx-0-mRNA
Caption: Multimedia component 1

Paper: PMC9593281
